Paper: PMC8771389
Gene lists read by software from the paper's tables and supplementary files (Rummagene). Names were converted to human gene symbols, whatever the organism studied; row order is not kept.

Column: WJCC-10-631.nxml--Unnamed_0
Caption: vascular pattern, hypercellularity and increased mitotic activity were observed in the tumor (> 4 mitosis/**1**)  Mutations of the specimenANGPT2CD276CHD2CHEK1DICER1F8FAM46CFAT4FGFR4GID4GNASHDAC9IGF2RKLF5MED12MSH3NF1NOTCH2PALLDPDK1POLEPRKDCRARGRICTORROBO1SETD2SLC34A2SLIT2SMARCA2STAT4TMEM127TP53TRPS1UPF1
Genes (34): ANGPT2 CD276 CHD2 CHEK1 DICER1 F8 FAT4 FGFR4 GID4 GNAS HDAC9 IGF2R KLF5 MED12 MSH3 NF1 NOTCH2 PALLD PDK1 POLE PRKDC RARG RICTOR ROBO1 SETD2 SLC34A2 SLIT2 SMARCA2 STAT4 TENT5C TMEM127 TP53 TRPS1 UPF1
